Paper: PMC8748675 (part 2 of 2)
Gene lists read by software from the paper's tables and supplementary files (Rummagene). Names were converted to human gene symbols, whatever the organism studied; row order is not kept.

Column: 41467_2021_27322_MOESM3_ESM.xlsx-PCa_signature-Smooth_muscle
Caption: epithelial cells associated with prostate cancer, we performed a graph-based clustering analysis and identified **2**  Supplementary Dataset 2
Genes (188): C1S PDLIM3 MYL9 FILIP1 KANK2 ECRG4 CDH6 PDE3A RERGL PLS3 PLPP3 NET1 ITGA7 AKAP12 DST DSTN FN1 RRAD MYLK CSPG4 C1QTNF1 ADAMTS1 SORBS2 GEM TIMP2 CASQ2 RHOB NOTCH3 GJC1 FHL5 MGLL SLC7A2 IRAG1 LHFPL6 CSRP1 LBH RCAN2 IGFBP5 CAV2 RGS5 SLIT3 CAV1 JAG1 A2M TBC1D1 SYNE1 LMOD1 ADCY3 ECM2 CAP2 KCNAB1 EGR1 MYH11 COL6A1 COL4A1 RBPMS LAMC1 LGALS1 MTHFD2 LGI4 GUCY1B1 ARHGAP10 CDKN1A UTRN VCL RASL11A NFASC ACTN1 MFGE8 FHL1 PPP1R12A CCL2 TBX2 ANTXR1 TPM1 RASL12 SERPING1 EHD2 SORBS1 COL3A1 PPP1R12B SPARC MGP MYL6 ITGA1 EPAS1 VIM MCAM ATP2B4 MPRIP ACTN4 SUSD5 C11orf96 CLIC4 MAP3K20 ACTG2 SELENOM WFDC1 SMTN MFAP4 TAGLN NR2F2 EPS8 COL6A2 NEXN IGFBP7 PGM5 NTRK2 EDNRA TINAGL1 RNF152 HIP1 COL18A1 AEBP1 PRRX1 ADRA2A MAP1B LAMA4 ADGRA2 ACTA2 ABCC9 MYOCD ADIRF EDIL3 FILIP1L IGFBP6 CAVIN3 ITIH5 TIMP3 CNN1 CALD1 MEF2C TLN1 ZEB2 NEURL1B TPM2 AOC3 TNS1 SYNM LPP APOLD1 EBF1 FRZB COL4A2 PLCE1 PDGFRB TMEM47 CRIM1 TPPP3 S1PR3 FOXC1 MAPRE2 MAP2 LTBP1 MYO1B NIBAN1 GJA4 CPED1 NRIP2 SPEG SORT1 CRIP2 COL1A2 BGN ITGA8 KLF2 DAAM2 CAVIN1 PDE5A PALLD FLNC GADD45B PCP4 PRELP EFHD1 CCDC3 DMD ITGB1 RGS16 SPARCL1 SYNPO2 DEPP1 FLNA SYNPO PLN MSRB3 COL14A1 ATP1A2

Column: 41467_2021_27322_MOESM3_ESM.xlsx-PCa_signature-T-cell
Caption: epithelial cells associated with prostate cancer, we performed a graph-based clustering analysis and identified **2**  Supplementary Dataset 2
Genes (162): DIAPH1 GBP5 SLA IFNG MBNL1 TUBA4A PRKCH CXCR4 HSPH1 PIK3R1 FNBP1 CD69 CYFIP2 PARP8 CD3D PTPRCAP ITGA4 GZMH CREM CCND2 PIP4K2A CEMIP2 ITGAE PTPN22 CCL5 CAMK4 NR4A2 FYB1 TMSB4X RAC2 HECA BCL11B SH3BGRL3 ETS1 CD247 SYTL3 LEPROTL1 TSPYL2 GPRIN3 DOCK8 GNLY CD5 IRF4 LCP1 LCP2 HLA-F IL2RG BIN2 ITK CORO1A TNFAIP3 BIRC3 ARHGAP9 RNF19A ELF1 RNF125 TNFRSF1B CD3G PPP1R16B SAMD9 FYN TIGIT BTG1 ZNF331 THEMIS DNAJB1 WIPF1 SRGN SPN CCDC88C JAK1 ZFP36L2 GZMB CRTAM IL7R KLF6 AKNA CD48 STAT4 PRF1 STK4 PTPRC MSN RESF1 REL CD52 SPOCK2 MYBL1 ITGA1 TMC8 PTGER4 ARHGAP30 IKZF1 SAMSN1 STK10 DUSP2 ANXA1 TENT5C EVL CYTIP ZAP70 SLFN5 NCOR2 CCR5 HLA-B CD53 NR4A3 SLC2A3 CD96 RGS1 RORA CLEC2D RASGRP1 TSC22D3 GZMA TBC1D10C LTB KLRB1 ITGAL PFKFB3 CD6 SMCHD1 DOCK10 CNOT6L ARL4C CELF2 TAGAP ARHGDIB CD3E IKZF3 ICOS ATF7IP RHOH RASGEF1B STK17B CD2 RGCC ID2 PAG1 YPEL5 LCK SLAMF6 CXCR6 IL2RB STK17A RUNX3 GNG2 CCL4 SLC38A1 ARAP2 IL32 DOK2 SRSF7 TNF PIK3IP1 IPCEF1 DUSP4 PDE4D ACAP1 CD8A ZC3HAV1 RNF213

Column: 41467_2021_27322_MOESM3_ESM.xlsx-PCa_signature-Myeloid
Caption: epithelial cells associated with prostate cancer, we performed a graph-based clustering analysis and identified **2**  Supplementary Dataset 2
Genes (205): LAPTM5 CD14 YWHAH C3AR1 HLA-DQA2 IFI30 FCGRT SERPINA1 CD163 PRDM1 IER3 CD84 HLA-DPB1 STAB1 IRF8 KCTD12 CYBA EIF4A3 INSIG1 PTPRC FPR1 VASH1 LAIR1 RNASE6 TGFBI PTGS2 C1QB MPEG1 CXCL2 AOAH BAG3 SLCO2B1 HLA-DPA1 CPVL RAB31 CD207 CTSD C3 C1QA CD86 SAT1 LYN RAB20 PLCB2 RASGEF1B SIGLEC10 APOC1 HSPH1 CTSB SRGN HLA-DRB1 FTH1 NINJ1 FCGBP COTL1 HBEGF HLA-DQB2 OLR1 S100A9 MNDA BCL2A1 NR4A2 SAMHD1 THEMIS2 HLA-DOA JAML PLIN2 LCP2 ATP6V1B2 LILRB4 HLA-DMA ZNF331 PLEK GLUL SGK1 SPP1 CD83 CALHM6 RGS2 TFRC PLAU HLA-DQA1 RGS1 CHMP1B TAMALIN MSR1 LST1 CLEC7A EPB41L2 TYMP PSAP OGFRL1 ITGB2 CCDC88A PIK3AP1 FCER1A G0S2 FCGR2A NR4A3 CAPG ADA2 FYB1 PLXNC1 FCER1G FPR3 VSIG4 NAMPT AXL IGSF6 CSF1R TLR2 TNFRSF1B CTSS CD68 PPIF C5AR1 NCF2 ICAM1 DSE MAFB ARL4C NLRP3 ITGAX F13A1 GRN PALD1 CCL3 ADGRE2 LYZ SYK CTSZ HLA-DQB1 FCN1 VSIR FTL GPNMB AIF1 HCLS1 SERPINB9 CXCL8 SLC8A1 MYO1F RASSF5 CYBB ZEB2 ADAM28 FGL2 EMILIN2 CSF2RA S100A8 ARRB2 PPP1R15A VCAN TMEM176B PREX1 CX3CR1 OSM NFKBIA PTAFR ALOX5AP RNASET2 SMAP2 PTPRE RASSF4 MS4A6A HLA-DMB TMSB4X NPC2 PLAUR TBXAS1 MAP3K8 GPX1 APOE GNA13 FCGR3A HLA-DRB5 MXD1 IL1B CYRIB HSPA6 RNF130 THBS1 PFKFB3 MS4A7 TMSB10 SOD2 CD4 CXCL16 SH2B3 TYROBP PLXDC2 C1QC DAB2 LITAF CD53 IER5 DUSP2 HCK EREG MS4A4A LIPA SLC15A3 GPR183 CD74 HLA-DRA

Column: 41467_2021_27322_MOESM3_ESM.xlsx-Organoid_signature-BE
Caption: epithelial cells associated with prostate cancer, we performed a graph-based clustering analysis and identified **2**  Supplementary Dataset 2
Genes (83): ADAMTS1 MATN2 SESN3 GPNMB HAS3 TNC LOXL4 DUSP2 ZFP36L2 CA12 CCN1 GJB2 SLC16A1 KRT5 CAV1 JAG2 SELENOP INHBA SLC7A1 TENM2 PCDH7 DSC3 IGFBP2 SYNE2 CKB TIMP3 SFN MYO1B GCLC NDRG1 KIF13A MYC WNT10A DUSP6 PYGL CCDC3 SLC38A2 LAMB3 LAMA3 DST IL20RB LAMB1 KITLG THSD4 PDLIM1 EGR1 CXCL14 MRC2 SLC2A1 CTSB MCC EGFR PTPN14 PRNP HTRA1 GPC1 TP63 COL7A1 JUNB FAT2 AHNAK2 CALML3 ITGB1 DKK3 AHNAK ADM FAT1 COL17A1 S100A2 BTG2 BNC1 KRT15 AMOTL1 PTHLH TNS4 THBS2 GJA1 FOS PPFIBP1 CPA4 CCND2 ITGA6 KRT14

Column: 41467_2021_27322_MOESM3_ESM.xlsx-Organoid_signature-Club
Caption: epithelial cells associated with prostate cancer, we performed a graph-based clustering analysis and identified **2**  Supplementary Dataset 2
Genes (68): GPRC5A IGFBP3 GOLM1 GDF15 EEIG1 C3 DEPP1 LXN TMPRSS2 PSCA ATP1B1 TNFRSF21 SAA1 ALDH1A3 KRT7 RAB11FIP1 XBP1 TMC5 HPGD TFF1 SQSTM1 PXDN MMP7 FBP1 MUC1 BPIFA1 PLAT CEACAM5 AZGP1 SLC6A14 CCND1 TFF3 SAA2 CX3CL1 NTN4 MUC5AC ASS1 AGR2 TGM2 LCN2 SLC44A4 RARRES1 PIGR OLFM4 TNFSF15 SLC12A2 MACC1 HLA-C CP CYP1B1 SCNN1A CD164 CPE WFDC2 CEACAM6 PRSS23 TSPAN3 SYTL2 TNFAIP2 TRIM31 BPIFB1 ANXA11 ABCC4 S100P LIMCH1 ANKRD36C MLPH ADGRF1

Column: 41467_2021_27322_MOESM3_ESM.xlsx-Organoid_signature-Hillock
Caption: epithelial cells associated with prostate cancer, we performed a graph-based clustering analysis and identified **2**  Supplementary Dataset 2
Genes (47): ARRDC4 GPX2 PKP1 S100A9 ZNF750 DSG3 KRT6A ALOX15B DSC3 AQP3 GJA1 CYP4B1 SPINK5 TCN1 TXNIP DSG1 PERP AKR1B10 IVL CLCA2 SERPINB3 DSC2 SERPINB13 S100A8 SCGB1A1 KRT6B ITPRID2 LYPD3 SERPINB4 ERMP1 TMPRSS4 NDRG1 KRT10 PALMD KRT16 EGR2 KRT13 DMKN RHCG CRABP2 CLCA4 DSP GSTA4 KRT6C SPRR1B TMEM45A ABLIM1

Column: 41467_2021_27322_MOESM3_ESM.xlsx-Organoid_signature-hMSC
Caption: epithelial cells associated with prostate cancer, we performed a graph-based clustering analysis and identified **2**  Supplementary Dataset 2
Genes (122): SLC25A39 ANXA2 KLK7 TMSB10 PKM RHOC PSMD2 SCEL MT2A FEZ1 EIF5A KRT8 EFHD2 PYGB ACTG1 CAPNS1 FTL TAGLN3 ACTB MYO1C RAC2 SERPINB1 S100A2 ARPC1B G0S2 MYH9 TUBB6 TLN1 AXL GNB1 MYO5B LGALS1 GUK1 PLEC HMGA1 INHBA GSTP1 VIM S100A6 TPM3 FERMT1 YBX1 RRAS TNIP1 ANXA3 SERPINB2 GPX1 TAGLN2 CCND2 UPP1 PLAU DRAP1 CSRP1 S100A10 WDR1 MAP2 S100A16 ITGA3 TSPO CDCP1 ARHGDIA RBM3 HLA-B PLAUR VAT1 TINAGL1 MYL12A OCIAD2 TUBA1A COTL1 MMP1 PPP1R14B CAPN2 HEPHL1 CAVIN1 UCHL1 CD99 ARPC1A PRELID1 CAP1 CLTB LAMB3 MMP10 TFPI2 ACTN4 FLNA ITGB4 MYL6 CAPN1 BMAL2 IL33R LAMA3 PLS3 IGFBP6 KLK10 MGLL ACOT7 PFKP GAPDH MSN AKAP12 ACTN1 MAP4K4 AHCY CFL1 NT5E DCBLD2 ITGB1 KRT7 MYL12B MLLT11 CYB5R2 IRAK1 FLII MAP1B SH3BGRL3 HLA-A GNAI2 PFN1 S100A11 LAMC2 ENO1

Column: 41467_2021_27322_MOESM3_ESM.xlsx-Organoid_signature-MKI67_Cells
Caption: epithelial cells associated with prostate cancer, we performed a graph-based clustering analysis and identified **2**  Supplementary Dataset 2
Genes (141): TACC3 CDC6 NCAPH PBK SMC4 CCNB2 PTTG1 TUBA1C USP1 CENPF SPAG5 HMGB2 CDKN3 H2AZ1 NDC80 SAPCD2 TTK DEK FADS1 MCM4 KIFC1 CKAP2L DEPDC1 CDCA2 H4C3 ESCO2 HJURP UBE2C CIT DLGAP5 FAM111A TCF19 ECT2 KIF22 MCM3 LMNB1 CCNB1 SSRP1 KIF20A PRC1 PCNA CLSPN NSD2 CKAP2 MCM10 BRCA1 FAM111B MCM7 MAD2L1 CCNF STMN1 FOXM1 CDK1 NCAPG HELLS CBX5 SMC2 PRR11 RNASEH2A MIS18BP1 CKS2 DTYMK NUCKS1 SGO2 GTSE1 BIRC5 CEP55 HMMR UBE2T DNMT1 KIF4A SMC1A H2AZ2 PTMA BUB1B RRM2 ASPM FANCD2 NASP KIF11 KIF14 FANCI MCM6 KIF23 AURKA BUB1 BRCA2 KIF2C TOP2A KPNA2 CDCA8 TK1 KIF15 TIMELESS TCOF1 MELK LMNB2 ZWINT MT2A GINS2 CDCA5 PSIP1 KNL1 AURKB NCAPD3 ANP32E ARHGAP11A PCLAF TMEM106C FUS NEK2 TUBB4B RRM1 ANLN ATAD2 CHAF1A SKA3 KIF20B DIAPH3 CENPE TUBA1B DNAJC9 TUBB TYMS CCNA2 FEN1 PLK1 MASTL SACK1D RACGAP1 SHCBP1 NCAPD2 NUSAP1 TPX2 TMPO RAD21 MKI67 CENPU CDC20 HNRNPAB CKAP5

Column: 41467_2021_27322_MOESM3_ESM.xlsx-Organoid_signature-Tumor
Caption: epithelial cells associated with prostate cancer, we performed a graph-based clustering analysis and identified **2**  Supplementary Dataset 2
Genes (107): LYZ ODC1 SOD1 PDLIM5 SLC12A2 EPCAM DBI ZG16B AKR1B10 ATP5MK PPIB HLA-DMB ATP5ME RPL32 CENPF CD63 SLC26A2 COX6C STK39 RPL26 UQCRH TUBA1B MPC2 HSP90B1 GP2 MMP7 UQCRQ TSPAN1 NDUFB1 RPL34 COPS9 ATP5F1E RPL36 CXCL11 RPL35 SNRPD2 AGR2 RPL23 ATP5MF LIMS1 GOLM1 FGFBP1 TMSB10 COX5B TRPM8 PGC KLK2 CLU COXFA4 ABCC4 CPE STEAP4 SPON2 MRPL51 RPL37 TFF3 SMOC2 CXCL10 TMED3 UBL5 NDUFA6 LRRC75A MSMB RPL27A RPL30 RPL35A GALNT7 ATP5MG S100A2 LGALS1 RAB3B PSMA4 KCNN4 MUC2 ATP5MJ SPOCK1 KLK3 RPL36AL LAMC1 B2M REG4 NKX3-1 FAU FOLH1 RPL19 DPP4 RPL12 TFF1 RPL39 NUCB2 TIMM10 H4C3 COX7A2 HSD17B12 FMOD NME1 ERG COX7C SLIRP NDUFA1 TXNDC17 TMC5 ACP3 PDIA3 COX7B ACAT2 HMGB2

Column: 41467_2021_27322_MOESM3_ESM.xlsx-PCa_Epithelial_cell_DEG-gene
Caption: epithelial cells associated with prostate cancer, we performed a graph-based clustering analysis and identified **2**  Supplementary Dataset 2
Genes (234): KRT5 NRP1 TMEM14C SPOCK1 ANXA2 SERPINF1 SGK1 KLK3 ACP3 BIRC3 DCXR ORM1 IGFBP3 CACNA1D STEAP2 FADS2 NCOA7 SLC14A1 ASPH F5 GPT2 SRGN FAM3B ALOX15B ASS1 SLC40A1 GCNT2 EBP TP63 HSPA1B SLFN5 NIPAL3 SCGB1A1 DPP4 ZFP36L1 SPON2 CXCL1 CEACAM6 A2M KL MPZL2 LXN PDLIM5 ARL5B NCAPD3 TFF3 SLC25A6 GJA1 RND3 IER3 TFCP2L1 TNS1 PARM1 CAB39L TDRD1 ACAD8 MYO6 COL17A1 ANPEP GABRP PEBP4 LTF KCNN2 HSPB1 LIFR MME KRT7 GPRC5A PLA2G7 TIMP3 TGM2 WFDC2 SCD C1orf115 SYNE2 KRT14 KRT13 GNG4 NEFH CAMKK2 TNFAIP2 LDLR KRT19 PDE3B TMPRSS2 CTSB REXO2 PTPN14 CRABP2 TNFRSF21 NFKBIA LCN2 MON1B CRISP3 HMGCS2 SLC2A12 RGS1 AZGP1 B2M MSMB KRT15 EPCAM COL7A1 CYB5A PTN RPL13A EGR1 SLC39A10 TRIM29 CPE TRPM8 ODC1 KRT4 DKK3 CLU FOLH1 KLF2 HLA-DMB SDC1 ELF3 LCP1 TRIB1 LSAMP MEIS2 LAMP2 RDH11 ITGB8 CX3CL1 TM4SF1 DBI SCUBE2 VEGFA TIMP1 C3 GLYATL1 DHRS7 THSD4 ATP1B1 CD74 SPARCL1 PMEPA1 ZNF217 LAMB3 RARRES1 HSPA6 CLDN3 GLUL MIPEP PAK1IP1 S100A6 SLC4A4 PALLD HLA-DRB1 VTCN1 ORM2 AGR2 SLPI SFTPA2 ROBO1 JAG1 ARG2 MMP7 CLDN4 MET MESP1 VIM NPY KHDRBS3 ETS2 RGS2 ANTXR2 CD38 SEC11C HLA-DPA1 ALDH1A3 MCCC2 RCAN3 PDLIM1 RPL7A CP PCDH7 TSPAN1 ADAMTS1 SMS MYBPC1 OR51E2 PLA2G2A DMXL1 TXNIP TNFAIP3 KCNC2 DDIT4 TRPM4 HSD17B6 KLF5 FLRT3 TGFB3 SELENBP1 GSTP1 DSC3 PIGR RAP1GAP EEF2 PTPRC ADGRF1 S100P CYP1B1 CPM LRRN1 GOLM1 PIK3R1 PPP1R15A ZNF827 COL9A2 PSCA ERG DST MGP STEAP4 HLA-DRA SLC45A3 MARCKSL1 PTPRT NTN4 SH3RF1 ICAM1 CXCR4 SLC30A4 ACLY IGFBP5 EGFR KLK2 OLFM4 FNIP2

Column: 41467_2021_27322_MOESM5_ESM.xlsx-PR5251_Somatic_Mutation-Hugo_Symbol; 41467_2021_27322_MOESM5_ESM.xlsx-PR5251_Somatic_Mutation-HGNC_HGNC_ID
Caption: somatic mutations in known PCa genes, including KMT2D, MTOR, SPOP, and PIK3R1 (Supplementary Data **4**)  Supplementary Dataset 4
Genes (37): STAG2 EWSR1 KAT6B HIP1 PIK3R1 NOTCH3 RICTOR SMG1 GNA13 JUN RASA1 MEF2B BRCA2 BRCA1 HOXA3 TRIM24 SETD2 ROS1 FAT1 NAB2 ARHGAP26 ARAF ARHGEF28 PRKDC GATA2 NUP93 BCOR PTPRB JAK2 MSH3 POLQ KMT2D SEC31A CLTCL1 ERCC5 PMS1 PTPRT

Column: 41467_2021_27322_MOESM5_ESM.xlsx-PR5251_Somatic_Mutation-HGNC_Previous_Symbols
Caption: somatic mutations in known PCa genes, including KMT2D, MTOR, SPOP, and PIK3R1 (Supplementary Data **4**)  Supplementary Dataset 4
Genes (9): CLTCL1 KAT6B ARAF SEC31A TRIM24 RASA1 PTPRB NOTCH3 PMS1

Column: 41467_2021_27322_MOESM5_ESM.xlsx-PR5251_Somatic_Mutation-HGNC_Ensembl_Gene_ID
Caption: somatic mutations in known PCa genes, including KMT2D, MTOR, SPOP, and PIK3R1 (Supplementary Data **4**)  Supplementary Dataset 4
Genes (35): SETD2 ARHGEF28 PRKDC KMT2D KAT6B JAK2 PTPRT MSH3 RASA1 BRCA2 BCOR STAG2 ARAF GATA2 ERCC5 HIP1 BRCA1 NOTCH3 SMG1 SEC31A ARHGAP26 EWSR1 NUP93 TRIM24 ROS1 FAT1 PTPRB POLQ JUN HOXA3 PMS1 RICTOR GNA13 CLTCL1 PIK3R1

Column: 41467_2021_27322_MOESM5_ESM.xlsx-PR5251_Somatic_Mutation-HGNC_Ensembl_ID_supplied_by_Ensembl
Caption: somatic mutations in known PCa genes, including KMT2D, MTOR, SPOP, and PIK3R1 (Supplementary Data **4**)  Supplementary Dataset 4
Genes (36): NAB2 ARHGEF28 KMT2D JUN SMG1 KAT6B SETD2 EWSR1 TRIM24 RICTOR RASA1 BCOR BRCA1 SEC31A JAK2 NOTCH3 PRKDC ERCC5 FAT1 ARHGAP26 HOXA3 STAG2 POLQ GNA13 PIK3R1 BRCA2 PMS1 PTPRT CLTCL1 PTPRB NUP93 HIP1 GATA2 ARAF ROS1 MSH3

Column: 41467_2021_27322_MOESM5_ESM.xlsx-PR5254_Somatic_Mutation-Hugo_Symbol; 41467_2021_27322_MOESM5_ESM.xlsx-PR5254_Somatic_Mutation-HGNC_HGNC_ID
Caption: somatic mutations in known PCa genes, including KMT2D, MTOR, SPOP, and PIK3R1 (Supplementary Data **4**)  Supplementary Dataset 4
Genes (243): ARID5B HIRA NRG1 STK40 MDC1 REL CIC PCLO EP300 MLLT3 BMPR1A EGFR BCL9L RAD21 MEF2B RASGEF1A LRP1B BCOR FH NTRK3 BRCA2 EPCAM EPS15 MLLT6 TGFBR1 ATM PIK3R1 EZH1 CDH11 SMC1A XPC MTOR PIK3C2G TPR MAML2 BRD4 FAT1 BRAF LIFR ATRX DDR1 AXIN1 FUBP1 CTNNB1 JAK2 FAF1 DNM2 ARID4A PBRM1 MLH1 RPS6KA4 INSR ZMYM2 PTPN13 PIK3R3 PAX8 MAP3K6 WWTR1 CREB3L2 KDM5A NOTCH4 CPS1 SHQ1 TERT PIK3CD ERC1 CARD11 ZRSR2 FLT3 MIB1 POLE ERCC3 ABL1 EP400 LRP6 XPO1 ETV5 COL2A1 PIK3C3 DTX1 STAG1 KEL SLC34A2 PREX2 MGA PMS1 NCOR1 ELN TLE4 ARID4B LRRK2 MN1 ETAA1 SETD4 MYCN PAX7 MAP3K1 KIF5B RSPO2 SMYD3 TSHR KMT2A BCORL1 SF3B1 EZH2 ARID1A BRCA1 MYH9 CAMTA1 ARHGEF12 NOTCH3 POLQ MET TET2 CREBBP HDAC1 SEC31A TET1 SETD3 ASXL2 CARS1 KAT6A BCL11B PTPN11 WT1 ARNT MSH3 NBN UBR5 FGFR1 MLLT10 NCOR2 PMS2 CD22 ATP2B3 NOTCH1 KAT6B LMNA TFE3 TRAF5 SDHB ZMYM3 CARM1 BTK KDM6A PDE4DIP SLX4 EIF4E MYO18A CBFA2T3 STAG2 SETD2 ACVR1 CHD4 PDGFRB FRS2 CSDE1 KMT2D ROS1 FLT4 MIDEAS SMARCA4 ERRFI1 DAXX MDM2 CHD2 ETV1 PRKD1 NR4A3 FOXP1 SMARCA1 TCF12 TRRAP KEAP1 TGFBR2 NF1 IRS4 CHEK2 KMT2B STAT4 HNF1A SND1 BRIP1 PRKDC MBD6 IDH1 NIN RRAS2 NOTCH2 COL1A1 PDCD11 IRF2 POT1 DROSHA RTEL1 FANCD2 TOP1 KMT2C CNOT3 IKBKE RICTOR CD36 ATR RELN SMARCA2 RB1 SETDB1 CBL WRN TRIP11 LPP EPHA5 BRSK1 EWSR1 PTPRK KTN1 APC LARP4B KDM2B CLTC CTR9 PER1 SPOP DDX3X ITK PDS5B AKT1 FLT1 PARP1 SMG1 LATS2 ARHGAP26 ATXN2 DICER1 MYH11 FNBP1 PPFIBP1 SUZ12 NSD1 STIL CLIP1 SOS1 SETD1B

Column: 41467_2021_27322_MOESM5_ESM.xlsx-PR5254_Somatic_Mutation-CGC_Translocation_Partner
Caption: somatic mutations in known PCa genes, including KMT2D, MTOR, SPOP, and PIK3R1 (Supplementary Data **4**)  Supplementary Dataset 4
Genes (26): NUTM1 ALK RUNX1 WWTR1 PAX5 ROS1 TLX3 CBFB FUS RET RARA USP6 PLAG1 EWSR1 TEC PDGFRB TRB SYK JAZF1 PPARG FOXO1 NTRK1 KMT2A CAMTA1 ETV6 NUP98

Column: 41467_2021_27322_MOESM5_ESM.xlsx-PR5254_Somatic_Mutation-HGNC_Previous_Symbols
Caption: somatic mutations in known PCa genes, including KMT2D, MTOR, SPOP, and PIK3R1 (Supplementary Data **4**)  Supplementary Dataset 4
Genes (65): KMT2C FUBP1 PREX2 EGFR HIRA CLIP1 CLTC KDM6A KAT6B SETD3 DROSHA CTNNB1 PDGFRB HDAC1 MLH1 SEC31A TET2 WT1 CREBBP MYH9 ZRSR2 FLT1 ZMYM3 CNOT3 NOTCH3 ERC1 PTPN11 SOS1 LRRK2 NOTCH1 ARID4A SLX4 SMARCA4 SMC1A CBL PDS5B PDE4DIP EP400 UBR5 ZMYM2 CTR9 MYCN ACVR1 BMPR1A PMS2 PER1 KMT2A ARID4B DDX3X PRKD1 KIF5B SMARCA2 MN1 MAP3K1 NSD1 BCORL1 KDM2B TGFBR2 RB1 CHEK2 RTEL1 PMS1 BCL11B DICER1 TET1

Column: 41467_2021_27322_MOESM5_ESM.xlsx-PR5254_Somatic_Mutation-HGNC_Ensembl_Gene_ID
Caption: somatic mutations in known PCa genes, including KMT2D, MTOR, SPOP, and PIK3R1 (Supplementary Data **4**)  Supplementary Dataset 4
Genes (237): ATM CREB3L2 SMG1 HDAC1 LATS2 TGFBR2 CLIP1 PIK3C3 MYH11 SMC1A PARP1 SETDB1 WWTR1 INSR DROSHA SETD3 MYH9 MYCN MN1 CIC CPS1 MAML2 PIK3R3 SMARCA1 TOP1 ERCC3 IDH1 CBL KDM5A FAT1 KMT2D POLE PDS5B FANCD2 IRF2 DAXX DTX1 SDHB CARM1 ATXN2 BTK TSHR CLTC UBR5 POT1 MGA SETD4 PTPN13 BRCA2 PAX8 DDR1 LRRK2 RTEL1 BCORL1 MDM2 EPS15 NOTCH3 WT1 PPFIBP1 EPHA5 PMS2 ARHGAP26 ATRX RSPO2 MDC1 ARHGEF12 NTRK3 EPCAM MAP3K6 MSH3 FUBP1 EP300 NOTCH1 SMARCA4 KDM2B STAT4 EWSR1 EIF4E KTN1 MET PIK3C2G MYO18A REL SPOP TRAF5 KMT2A ARNT RASGEF1A COL2A1 PBRM1 NR4A3 TPR LRP1B SETD2 EZH1 BRCA1 PRKDC MBD6 KMT2C ETV1 TCF12 FNBP1 TET1 EZH2 DDX3X PMS1 MLLT10 CARS1 MLH1 ACVR1 PRKD1 HIRA NBN TRRAP TLE4 BCOR NIN BMPR1A SOS1 POLQ LPP MTOR NF1 KMT2B ZRSR2 MLLT3 PTPRK PCLO NOTCH4 MIDEAS CSDE1 ETAA1 ATP2B3 XPC FLT4 ABL1 XPO1 SLC34A2 PDGFRB ASXL2 ETV5 NCOR2 CAMTA1 ARID5B AKT1 WRN LIFR TRIP11 RELN DNM2 ERC1 SUZ12 PDE4DIP KEL PDCD11 CTNNB1 BRSK1 ZMYM2 BCL11B CDH11 BRAF PIK3CD PIK3R1 CARD11 SHQ1 TET2 RB1 NRG1 CTR9 SLX4 STK40 APC CHEK2 COL1A1 NOTCH2 SF3B1 TFE3 ELN KIF5B LRP6 SND1 MIB1 CD36 ARID4B CBFA2T3 HNF1A LMNA KAT6A AXIN1 LARP4B SMARCA2 FGFR1 RICTOR EGFR ARID1A PREX2 IKBKE FAF1 CHD4 STIL PTPN11 NCOR1 TERT JAK2 BRD4 KDM6A BRIP1 NSD1 SETD1B STAG1 CD22 CREBBP ERRFI1 FLT1 PAX7 ATR ARID4A STAG2 SEC31A MAP3K1 MLLT6 RAD21 KAT6B CHD2 FOXP1 RPS6KA4 TGFBR1 RRAS2 ROS1 FH ZMYM3 FLT3 DICER1 CNOT3 IRS4 SMYD3 ITK

Column: 41467_2021_27322_MOESM5_ESM.xlsx-PR5254_Somatic_Mutation-HGNC_Ensembl_ID_supplied_by_Ensembl
Caption: somatic mutations in known PCa genes, including KMT2D, MTOR, SPOP, and PIK3R1 (Supplementary Data **4**)  Supplementary Dataset 4
Genes (242): DICER1 SETD3 FUBP1 SMARCA4 KEAP1 FLT3 EPHA5 STK40 FANCD2 KDM6A BRCA1 NF1 JAK2 RSPO2 ETV1 STAT4 MN1 CAMTA1 MYO18A ATP2B3 CBFA2T3 PCLO TRIP11 CHD2 WWTR1 SOS1 MGA PPFIBP1 CIC CREB3L2 RASGEF1A KDM5A ARID4A IRS4 PIK3C2G CLIP1 LARP4B SETD2 CLTC ERCC3 RICTOR MYCN SMG1 EPCAM CARM1 PIK3CD PTPN11 KDM2B BMPR1A NTRK3 HIRA KMT2C FH HDAC1 PIK3R3 PTPRK WRN ITK BCORL1 ABL1 ARHGAP26 CHEK2 TFE3 EZH2 TSHR SUZ12 NCOR2 ZMYM3 MLLT6 EWSR1 KMT2B KEL NOTCH3 PDGFRB BRD4 SND1 CNOT3 MDC1 AXIN1 COL2A1 DROSHA PMS2 EGFR FNBP1 SMARCA2 ARHGEF12 BRIP1 CD36 FOXP1 MAP3K6 TERT FAT1 TLE4 SPOP CARD11 RB1 KTN1 SETD1B MET IRF2 ETAA1 BCL11B PER1 PAX8 DNM2 PTPN13 IDH1 ARID4B NBN ATXN2 LIFR MAML2 ROS1 ATM KMT2A PMS1 MDM2 POT1 KAT6B SETDB1 SMARCA1 XPC TPR SMC1A FLT4 INSR BCL9L SEC31A BTK NCOR1 PIK3R1 HNF1A NSD1 NR4A3 ATRX TOP1 ZRSR2 ARNT MTOR KMT2D PBRM1 EIF4E MIB1 STIL TGFBR2 EP300 CPS1 LRRK2 ERC1 ELN PDCD11 CD22 ETV5 BRAF XPO1 IKBKE STAG2 UBR5 POLE FLT1 CARS1 PDS5B TGFBR1 TCF12 LMNA CBL SHQ1 CREBBP FRS2 NOTCH1 RPS6KA4 LATS2 MBD6 DTX1 SF3B1 CDH11 KIF5B SDHB SLX4 DAXX MAP3K1 APC TRAF5 SETD4 CSDE1 CTR9 TET2 RAD21 SMYD3 PAX7 TRRAP RRAS2 MLH1 MYH11 ARID1A MIDEAS FAF1 WT1 NOTCH2 ACVR1 EZH1 FGFR1 STAG1 NRG1 BCOR DDX3X CHD4 MLLT3 PRKDC SLC34A2 ZMYM2 RTEL1 POLQ LRP1B RELN ERRFI1 PDE4DIP EPS15 MYH9 MSH3 PARP1 BRSK1 EP400 KAT6A TET1 REL ARID5B DDR1 COL1A1 NIN BRCA2 ASXL2 PRKD1 LRP6 CTNNB1 PREX2 LPP MLLT10 NOTCH4 ATR AKT1 PIK3C3

Column: 41467_2021_27322_MOESM5_ESM.xlsx-PR5261_Somatic_Mutation-Hugo_Symbol; 41467_2021_27322_MOESM5_ESM.xlsx-PR5261_Somatic_Mutation-HGNC_HGNC_ID; 41467_2021_27322_MOESM5_ESM.xlsx-PR5261_Somatic_Mutation-HGNC_Ensembl_Gene_ID; 41467_2021_27322_MOESM5_ESM.xlsx-PR5261_Somatic_Mutation-HGNC_Ensembl_ID_supplied_by_Ensembl
Caption: somatic mutations in known PCa genes, including KMT2D, MTOR, SPOP, and PIK3R1 (Supplementary Data **4**)  Supplementary Dataset 4
Genes (21): BTK LRP1B CRTC1 PIK3R1 GAB1 PRKCI FANCD2 EWSR1 VTCN1 ATXN2 RBM10 ATP2B3 EML4 MGAM FGFR4 PAX5 USP6 DNMT3A CTR9 CUL3 MLLT6
